Source: Rummagene, which extracts columns of genes from supplementary tables. Genes are given as human symbols even where the study used another organism, and not in the table's order.

Genes (17): CACNA1C GRIN2B ESRRB GRID1 GRIN2A OXTR KCNJ10 SLC25A13 DRD3 GABRB3 ADRB2 GRIK2 GRID2 GRIP1 AVPR1A AGTR2 GRM5
Column: fncel-08-00058.nxml--Gene
Caption: **4**  Receptors, transporters, and channel proteins in ASDAGTR2ADRB2AVPR1ADRD3ESRRBGABRB3GABR4/GABRB1GRIP1GRIK2GRIN2AGRIN2BGRID1GRID2GRM5OXTRSL6A4SLC25A13CACNA1CSCN1A/SCN2AKCNJ10

Genes (5): TSC2 FMR1 CNTNAP2 TSC1 CACNA1C
Column: fncel-08-00058.nxml--Genes
Caption: **4**  Receptors, transporters, and channel proteins in ASDAGTR2ADRB2AVPR1ADRD3ESRRBGABRB3GABR4/GABRB1GRIP1GRIK2GRIN2AGRIN2BGRID1GRID2GRM5OXTRSL6A4SLC25A13CACNA1CSCN1A/SCN2AKCNJ10

Paper: PMC3932417
